Gene lists read by software from the paper's tables and supplementary files (Rummagene). Names were converted to human gene symbols, whatever the organism studied; row order is not kept.

Genes (5): CTCF, KMT2D, RECQL4, SERPINB4, STAT5A
Column: pnas.2208176120.sd01.xlsx-Filtered_variants-HGNC_symbol
Caption: Dataset S01 (XLSX)  Click here for additional data file

Paper: PMC9942850
